Paper: PMC11576438 (part 1 of 2)
Gene lists read by software from the paper's tables and supplementary files (Rummagene). Names were converted to human gene symbols, whatever the organism studied; row order is not kept.

Column: Table5.xlsx-Consensus_EV_markers-Gene_name
Genes (60): ACTB ACTN1 ACTN4 ADAM10 AGO1 AGO3 AGO4 ALDOA ANXA1 ANXA11 ANXA2 ANXA5 ANXA6 ANXA7 ARRDC1 CD5L CD63 CD81 CD9 CFL1 CLTC EEF1A1 EGFR EHD4 EZR F2 FASN FLOT1 FLOT2 GAPDH GDI2 HSP90AA1 HSP90B1 HSPA1A HSPA8 IMMT ITGA2 ITGB1 LGALS3BP MAP1LC3B MFGE8 MSN PARK7 PDCD6IP PGK1 PXK RAP1B RDX RHOA RHOC RPS8 SDCBP SQSTM1 TSG101 TUBA1A YWHAB YWHAE YWHAG YWHAQ YWHAZ

Column: Table5.xlsx-Consensus_EV_markers-Gene_name_verified_in_uniprot
Genes (70): ACTB ACTN1 ACTN4 ADAM10 AGO1 AGO3 AGO4 ALDOA ANXA1 ANXA11 ANXA2 ANXA5 ANXA6 ANXA7 ARRDC1 CD5L CD63 CD81 CD82 CD9 CFL1 CLTC EEF1A1 EEF2 EGFR EHD4 ENO1 EZR F2 FASN FLOT1 FLOT2 GAPDH GDI2 HLA-A HLA-DRA HSP90AA1 HSP90B1 HSPA1A HSPA8 IMMT ITGA2 ITGB1 LGALS3BP MAP1LC3B MFGE8 MSN PARK7 PDCD6IP PGK1 PKLR PRDX1 PXK RAB11A RAB27A RAB7A RAP1B RDX RHOA RHOC RPS8 SDCBP SQSTM1 TSG101 TUBA1A YWHAB YWHAE YWHAG YWHAQ YWHAZ

Column: Table6.xlsx-report_pg_matrix_Filtered-Unnamed_3
Genes (805): A1BG ABCB6 ABCC1 ABCC4 ABHD10 ABHD16A ABI1 ACADM ACADSB ACADVL ACO2 ACSL5 ACTA1 ACTG2 ACTN1 ACTR2 ACTR3 ADAM10 ADCY6 ADIPOQ AFM AGT AHSG AK2 AKAP19 ALAD ALDOA ALDOB ALG1 ALOX12 AMBP ANO6 ANPEP ANXA1 ANXA11 ANXA2 ANXA4 ANXA7 APCS APMAP APOA4 APOC1 APOC2 APOC3 APOD APOE APOF APOH APOL1 APOM APP ARF4 ARF5 ARHGDIA ARHGDIB ARL6IP5 ARPC1B ARPC2 ARPC3 ARPC4 ARPC5 ASPH ATL1 ATL3 ATP11B ATP1A1 ATP1B1 ATP1B3 ATP2A2 ATP2A3 ATP2C1 ATP5F1A ATP5F1B ATP5F1D ATP5ME ATP5MK ATP5PB ATP5PD ATP5PF ATP6AP2 ATP6V0A1 ATP6V0D1 ATP6V0D2 ATP6V1G1 ATP8A1 ATRN AZGP1 B2M BASP1 BAX BCAP31 BCHE BCL2L1 BIN2 BPI BRK1 BSG BTD C4BPA C4BPB CA2 CA4 CALD1 CALML5 CALR CANX CAP1 CAPN1 CAPNS1 CAPZA1 CAPZA2 CAPZB CASP14 CAT CAVIN2 CCDC47 CCR4 CCT2 CCT4 CCT5 CCT6A CCT7 CCT8 CD109 CD226 CD34 CD36 CD40LG CD47 CD53 CD59 CD5L CD63 CD81 CD82 CD84 CD9 CD99 CDC42 CDIPT CDS2 CDSN CERS2 CETP CFL1 CHCHD3 CHMP4B CLCN4 CLDN3 CLDN5 CLEC3B CLIC1 CLIC4 CLINT1 CLTA CLTC CLU CMIP CMTM5 CNDP1 CNN2 CNST COLEC10 COLEC11 COMP COMT COPA COPS4 COPS5 CORO1A CORO1B CORO1C COTL1 COX4I1 COX5A COX5B COX7A2 COXFA4 CPB2 CPN1 CPN2 CPNE1 CPNE3 CPT1A CRKL CRP CS CSK CSRP1 CSTA CTSA CTSD CTTN CXCR4 CYB5B CYB5R1 CYB5R3 CYFIP1 CYSTM1 DAAM1 DAD1 DBN1 DCAKD DCD DCTN2 DDOST DHRS7 DIAPH1 DLD DLST DNAH8 DNAJB11 DNAJB6 DNM1L DNM2 DPM1 DPYSL2 DSC1 DSG1 DSP DSTN ECE1 ECH1 ECHS1 ECM1 EEF1B2 EFEMP1 EHD1 EHD3 EMC1 EMC2 EMC7 EMD EMILIN1 ENDOD1 ENO1 EPB42 ERLIN1 ERP29 ERP44 ESAM ESYT1 ESYT2 ETFA ETFB F10 F11 F11R F12 F13A1 F13B F2 F5 F9 FABP5 FAM162A FAM177A1 FAM234A FBLN1 FCER1G FCGBP FCGR2A FCGR3A FCGR3B FCN1 FCN2 FCN3 FDPS FERMT3 FETUB FGL1 FHL1 FHOD1 FKBP1A FLG FLG2 FLNA FLOT1 FLOT2 FN1 FTH1 FYB1 FYN G6PD GANAB GAPDH GC GDI1 GDI2 GLB1 GLIPR2 GLUD1 GNA13 GNAI1 GNAI2 GNAI3 GNAQ GNAZ GNB1 GNG11 GNG12 GNG7 GOLGA7 GP1BA GP1BB GP9 GPD2 GPI GPLD1 GPSM3 GPX1 GPX3 GRB2 GSN GSR GSTO1 GSTP1 HABP2 HACD3 HADHA HADHB HBA1 HBB HBD HGFAC HINT2 HLA-A HLA-B HLA-C HLA-DRA HLA-DRB3 HLA-E HLA-F HLA-G HM13 HPR HPSE HPX HRG HRNR HSD17B11 HSD17B12 HSD17B4 HSDL1 HSP90AA1 HSP90AB1 HSP90B1 HSPA5 HSPA8 HSPA9 HSPB1 HSPD1 HSPE1 HYOU1 ICAM1 ICAM2 IDH1 IDH2 IFITM3 IGFALS IGFBP3 IGFBP5 IL17RA ILK IMMT IPO5 IQGAP2 IRAG1 ITGA2 ITGA2B ITGA5 ITGA6 ITGAM ITGAV ITGB1 ITGB3 ITGB6 ITIH1 ITIH2 ITIH3 ITIH4 ITLN1 ITPR1 JAM3 JUP KLKB1 KNG1 LAMP1 LAMP2 LAMTOR1 LAMTOR3 LAT LBP LCAT LCN1 LDHA LDHB LGALS1 LGALS3BP LHFPL2 LIMS1 LMAN1 LMAN2 LPA LPCAT3 LRBA LRG1 LRP1 LRRC32 LRRC8D LRRFIP2 LSS LTBP1 LTF LUM LY6G6F LYN LYZ M6PR MAOB MAPRE2 MASP1 MASP2 MBL2 MBOAT2 MCU MDH1 MDH2 ME2 MFF MFGE8 MFSD2B MFSD6 MGLL MLEC MMRN1 MPDU1 MPO MPP1 MSN MT-ATP6 MT-CO2 MT-CO3 MTPN MYCT1 MYH9 MYL4 MYL6 MYL9 NAP1L1 NAPA NBEAL2 NCCRP1 NCSTN NDUFA10 NDUFA5 NDUFA8 NDUFB10 NDUFB11 NDUFB3 NDUFB5 NDUFB8 NDUFB9 NDUFS1 NDUFS3 NDUFS4 NDUFV2 NECTIN2 NEXN NHERF1 NID1 NME1 NNT NUCB2 OGDH OIT3 OPA1 ORAI1 ORM2 OXCT1 P2RX1 P4HB PACSIN2 PANX1 PARK7 PARVB PCMT1 PCSK6 PCYOX1 PDCD6 PDCD6IP PDE5A PDHA1 PDHB PDIA3 PDIA4 PDIA6 PDLIM1 PEAR1 PECAM1 PEF1 PFKP PFN1 PGD PGK1 PGLYRP2 PGRMC1 PGRMC2 PHB1 PHB2 PIGR PIP PIP4K2A PKM PLEK PLP2 PLTP PLXDC2 PLXNA4 PLXNB2 PNP PON1 PON2 PON3 PPA2 PPBP PPIA PPIB PPIF PPM1A PPP1CB PPP2R1A PPP3R1 PRDX1 PRDX2 PRDX3 PRDX4 PRDX5 PRDX6 PRKAR1A PRKCA PRKCB PRKCSH PROC PROS1 PROZ PRSS3 PSMA3 PSMA5 PSMA7 PSMB2 PSMB6 PSMB9 PTGFRN PTGS1 PTPN6 PTPRA PTPRC PTPRJ PZP RAB10 RAB11B RAB13 RAB14 RAB15 RAB18 RAB1A RAB1B RAB27A RAB27B RAB2A RAB32 RAB33B RAB35 RAB37 RAB4A RAB5C RAB6A RAB6B RAB6D RAB7A RAB8A RAB8B RAC2 RALB RAP1B RAP2B RASA3 RDH11 RHOA RNF39 RNH1 RP2 RPN1 RPN2 RRAS RSU1 RTN2 RTN3 RTN4 S100A4 S100A6 S100A8 S100A9 S100P SAA1 SAA4 SACM1L SAR1A SBSN SCAMP1 SCAMP2 SCAMP3 SCCPDH SDCBP SDHA SDHB SEC22B SEC61B SEC62 SELENOP SELL SELP SELPLG SEPTIN11 SEPTIN2 SEPTIN7 SERPINA3 SERPINA4 SERPINA6 SERPINA7 SERPINB1 SERPINB6 SERPINC1 SERPIND1 SERPINF1 SERPINF2 SERPING1 SERPINH1 SFN SFXN1 SFXN3 SH3BGRL3 SHBG SIAE SIDT1 SKAP2 SLC16A3 SLC25A1 SLC25A11 SLC25A3 SLC25A5 SLC25A6 SLC27A4 SLC2A1 SLC2A3 SLC35D3 SLC3A2 SLC44A1 SLC44A2 SLC4A1 SLC9A1 SLC9A9 SLMAP SMIM1 SMOC1 SNAP23 SNAP29 SOD1 SOD2 SORT1 SPARC SPCS1 SPCS3 SPP2 SPTB SRC SRGN SRI SRPRB SSBP1 SSR1 SSR3 SSR4 STAT3 STIM1 STIP1 STK24 STOM STOML2 STT3A STT3B STUM STX11 STX7 STXBP2 SURF4 SUSD1 SVEP1 SYPL1 SYTL4 TAGLN2 TAP1 TAP2 TBXAS1 TCP1 TESC TFG TFRC TGFB1 TGFBI TGOLN2 THBS1 TLN1 TM9SF2 TM9SF3 TMBIM1 TMED10 TMED2 TMED3 TMED4 TMED5 TMED7 TMED9 TMEM109 TMEM123 TMEM40 TMEM43 TMEM63A TMEM63B TMOD3 TMT1A TMX1 TMX3 TNIK TOLLIP TOMM22 TOR1AIP2 TOR4A TPI1 TPM1 TPM2 TPM3 TPM4 TPST2 TRAP1 TREML1 TRPC6 TSG101 TSPAN14 TSPAN33 TSPAN7 TSPAN9 TST TTYH3 TUBA4A TUBA4B TUBA8 TUBB TUBB1 TUBB4B TUBB6 TUFM TXN UBASH3B UBE2J1 UBE2N UBE2V1 UGGT1 UGT8 UNC13D UQCRB UQCRC1 UQCRC2 UQCRFS1 USP38 VAMP3 VAMP5 VAMP7 VAMP8 VAPA VASP VCL VCP VDAC1 VDAC2 VDAC3 VNN1 VPS28 VSIR VTN VWF WBP2 WDR1 WDR44 WDR54 XPNPEP1 YWHAB YWHAE YWHAG YWHAH YWHAQ YWHAZ ZMPSTE24 ZYX

Column: Table6.xlsx-EV_markers-Unnamed_3
Genes (56): ACTN1 ADAM10 ALDOA ANXA1 ANXA11 ANXA2 ANXA7 ATP1A1 BSG CD47 CD5L CD63 CD81 CD82 CD9 CFL1 CLTC ENO1 F2 FLOT1 FLOT2 GAPDH GDI1 GNAI2 GNAI3 GNB1 HLA-B HLA-C HLA-DRA HLA-DRB3 HSP90AA1 HSP90AB1 HSPA8 IMMT ITGA2 ITGB1 LGALS3BP MFGE8 MSN PARK7 PDCD6IP PGK1 PRDX1 RAB10 RAB1B RHOA RRAS SDCBP SLC3A2 TFRC TSG101 YWHAB YWHAE YWHAG YWHAQ YWHAZ

Column: Table6.xlsx-G1_vs_G3-Unnamed_3; Table6.xlsx-G1_vs_G2-Unnamed_3; Table6.xlsx-G2_vs_G3-Unnamed_4; Table6.xlsx-G1_T0_vs_FuP-Unnamed_3; Table6.xlsx-G2_T0_vs_fup-Unnamed_4; and 1 more
Genes (832): A1BG ABCB6 ABCC1 ABCC4 ABHD10 ABHD16A ABI1 ACADM ACADSB ACADVL ACO2 ACSL5 ACTA1 ACTB ACTG2 ACTN1 ACTR2 ACTR3 ADAM10 ADCY6 ADIPOQ AFM AGT AHSG AK2 AKAP19 ALAD ALDOA ALDOB ALG1 ALOX12 AMBP ANO6 ANPEP ANXA1 ANXA11 ANXA2 ANXA4 ANXA7 APCS APMAP APOA4 APOC1 APOC2 APOC3 APOD APOE APOF APOH APOL1 APOM APP ARF1 ARF4 ARF5 ARHGDIA ARHGDIB ARL6IP5 ARPC1B ARPC2 ARPC3 ARPC4 ARPC5 ASPH ATL1 ATL3 ATP11B ATP1A1 ATP1B1 ATP1B3 ATP2A2 ATP2A3 ATP2C1 ATP5F1A ATP5F1B ATP5F1D ATP5ME ATP5MK ATP5PB ATP5PD ATP5PF ATP6AP2 ATP6V0A1 ATP6V0D1 ATP6V0D2 ATP6V1G1 ATP8A1 ATRN AZGP1 B2M BASP1 BAX BCAP31 BCHE BCL2L1 BIN2 BPI BRK1 BSG BTD BTN3A1 C4BPA C4BPB CA2 CA4 CALD1 CALM1 CALML5 CALR CANX CAP1 CAPN1 CAPNS1 CAPZA1 CAPZA2 CAPZB CASP14 CAT CAVIN2 CCDC47 CCR4 CCT2 CCT4 CCT5 CCT6A CCT7 CCT8 CD109 CD226 CD34 CD36 CD40LG CD47 CD53 CD59 CD5L CD63 CD81 CD82 CD84 CD9 CD99 CDC42 CDIPT CDS2 CDSN CERS2 CETP CFL1 CHCHD3 CHMP4B CLCN4 CLDN3 CLDN5 CLEC3B CLIC1 CLIC4 CLINT1 CLTA CLTC CLU CMIP CMTM5 CNDP1 CNN2 CNST COLEC10 COLEC11 COMP COMT COPA COPS4 COPS5 CORO1A CORO1B CORO1C COTL1 COX4I1 COX5A COX5B COX7A2 COXFA4 CPB2 CPN1 CPN2 CPNE1 CPNE3 CPT1A CRKL CRP CS CSK CSRP1 CSTA CTSA CTSD CTTN CXCR4 CYB5B CYB5R1 CYB5R3 CYFIP1 CYSTM1 DAAM1 DAD1 DBN1 DCAKD DCD DCTN2 DDOST DHRS7 DIAPH1 DLD DLST DNAH8 DNAJB11 DNAJB6 DNM1L DNM2 DPM1 DPYSL2 DSC1 DSG1 DSP DSTN DYNLL1 ECE1 ECH1 ECHS1 ECM1 EEF1A1 EEF1B2 EFEMP1 EHD1 EHD3 EIF5A EMC1 EMC2 EMC7 EMD EMILIN1 ENDOD1 ENO1 EPB42 EPHA7 ERLIN1 ERP29 ERP44 ESAM ESYT1 ESYT2 ETFA ETFB F10 F11 F11R F12 F13A1 F13B F2 F5 F9 FABP5 FAM162A FAM177A1 FAM234A FBLN1 FCER1G FCGBP FCGR2A FCGR3A FCGR3B FCN1 FCN2 FCN3 FDPS FERMT3 FETUB FGL1 FHL1 FHOD1 FKBP1A FLG FLG2 FLNA FLOT1 FLOT2 FN1 FTH1 FYB1 FYN G6PD GANAB GAPDH GATD3 GC GDI1 GDI2 GGT1 GLB1 GLIPR2 GLUD1 GNA13 GNAI1 GNAI2 GNAI3 GNAQ GNAZ GNB1 GNG11 GNG12 GNG7 GOLGA7 GP1BA GP1BB GP9 GPD2 GPI GPLD1 GPSM3 GPX1 GPX3 GRB2 GSN GSR GSTO1 GSTP1 H2AC1 HABP2 HACD3 HADHA HADHB HBA1 HBB HBD HGFAC HINT2 HLA-A HLA-B HLA-C HLA-DRA HLA-DRB3 HLA-E HLA-F HLA-G HM13 HPCA HPR HPSE HPX HRG HRNR HSD17B11 HSD17B12 HSD17B4 HSDL1 HSP90AA1 HSP90AB1 HSP90B1 HSPA1A HSPA5 HSPA8 HSPA9 HSPB1 HSPD1 HSPE1 HYOU1 ICAM1 ICAM2 IDH1 IDH2 IFITM3 IGFALS IGFBP3 IGFBP5 IL17RA ILK IMMT IPO5 IQGAP2 IRAG1 ITGA2 ITGA2B ITGA5 ITGA6 ITGAM ITGAV ITGB1 ITGB3 ITGB6 ITIH1 ITIH2 ITIH3 ITIH4 ITLN1 ITPR1 JAM3 JUP KLKB1 KNG1 KRAS LAMP1 LAMP2 LAMTOR1 LAMTOR3 LAT LBP LCAT LCN1 LDHA LDHB LGALS1 LGALS3BP LHFPL2 LIMS1 LMAN1 LMAN2 LPA LPCAT3 LRBA LRG1 LRP1 LRRC32 LRRC8D LRRFIP2 LSS LTBP1 LTF LUM LY6G6F LYN LYZ M6PR MAOB MAPRE2 MASP1 MASP2 MBL2 MBOAT2 MCU MDH1 MDH2 ME2 MFF MFGE8 MFSD2B MFSD6 MGLL MLEC MMRN1 MPDU1 MPO MPP1 MSN MT-ATP6 MT-CO2 MT-CO3 MTPN MYCT1 MYH10 MYH14 MYH9 MYL1 MYL12A MYL4 MYL6 MYL9 NAP1L1 NAPA NBEAL2 NCCRP1 NCSTN NDUFA10 NDUFA5 NDUFA8 NDUFB10 NDUFB11 NDUFB3 NDUFB5 NDUFB8 NDUFB9 NDUFS1 NDUFS3 NDUFS4 NDUFV2 NECTIN2 NEXN NHERF1 NID1 NME1 NNT NOMO1 NUCB2 OGDH OIT3 OPA1 ORAI1 ORM2 ORMDL1 OXCT1 P2RX1 P4HB PACSIN2 PANX1 PARK7 PARVB PCMT1 PCSK6 PCYOX1 PDCD6 PDCD6IP PDE5A PDHA1 PDHB PDIA3 PDIA4 PDIA6 PDLIM1 PEAR1 PECAM1 PEF1 PF4 PFKP PFN1 PGAM1 PGD PGK1 PGLYRP2 PGRMC1 PGRMC2 PHB1 PHB2 PIGR PIP PIP4K2A PKM PLEK PLP2 PLTP PLXDC2 PLXNA4 PLXNB2 PNP PON1 PON2 PON3 PPA2 PPBP PPIA PPIB PPIF PPM1A PPP1CB PPP2CA PPP2R1A PPP3R1 PRDX1 PRDX2 PRDX3 PRDX4 PRDX5 PRDX6 PRKAR1A PRKCA PRKCB PRKCSH PROC PROS1 PROZ PRSS3 PSMA3 PSMA5 PSMA7 PSMB2 PSMB6 PSMB9 PTGFRN PTGS1 PTPN6 PTPRA PTPRC PTPRJ PZP RAB10 RAB11B RAB13 RAB14 RAB15 RAB18 RAB1A RAB1B RAB27A RAB27B RAB2A RAB32 RAB33B RAB35 RAB37 RAB4A RAB5A RAB5C RAB6A RAB6B RAB6D RAB7A RAB8A RAB8B RAC2 RALB RAP1B RAP2B RASA3 RDH11 RHOA RNF39 RNH1 RP2 RPN1 RPN2 RPS27A RRAS RSU1 RTN2 RTN3 RTN4 S100A4 S100A6 S100A8 S100A9 S100P SAA1 SAA4 SACM1L SAR1A SBSN SCAMP1 SCAMP2 SCAMP3 SCCPDH SDCBP SDHA SDHB SEC22B SEC61B SEC62 SELENOP SELL SELP SELPLG SEPTIN11 SEPTIN2 SEPTIN7 SERPINA3 SERPINA4 SERPINA6 SERPINA7 SERPINB1 SERPINB6 SERPINC1 SERPIND1 SERPINF1 SERPINF2 SERPING1 SERPINH1 SFN SFXN1 SFXN3 SH3BGRL3 SHBG SIAE SIDT1 SKAP2 SLC16A3 SLC25A1 SLC25A11 SLC25A3 SLC25A5 SLC25A6 SLC27A4 SLC2A1 SLC2A3 SLC35D3 SLC3A2 SLC44A1 SLC44A2 SLC4A1 SLC9A1 SLC9A9 SLMAP SMIM1 SMOC1 SNAP23 SNAP29 SOD1 SOD2 SORT1 SPARC SPCS1 SPCS3 SPP2 SPTB SRC SRGN SRI SRPRB SSBP1 SSR1 SSR3 SSR4 ST13 STAT3 STIM1 STIP1 STK24 STOM STOML2 STT3A STT3B STUM STX11 STX7 STXBP2 SURF4 SUSD1 SVEP1 SYPL1 SYTL4 TAGLN2 TAP1 TAP2 TBXAS1 TCP1 TESC TFG TFRC TGFB1 TGFBI TGOLN2 THBS1 TLN1 TM9SF2 TM9SF3 TMBIM1 TMED10 TMED2 TMED3 TMED4 TMED5 TMED7 TMED9 TMEM109 TMEM123 TMEM40 TMEM43 TMEM63A TMEM63B TMOD3 TMT1A TMX1 TMX3 TNIK TOLLIP TOMM22 TOR1AIP2 TOR4A TPI1 TPM1 TPM2 TPM3 TPM4 TPST2 TRAP1 TREML1 TRPC6 TSG101 TSPAN14 TSPAN33 TSPAN7 TSPAN9 TST TTYH3 TUBA1A TUBA4A TUBA4B TUBA8 TUBB TUBB1 TUBB4B TUBB6 TUFM TXN UBASH3B UBE2J1 UBE2N UBE2V1 UGGT1 UGT8 UNC13D UQCRB UQCRC1 UQCRC2 UQCRFS1 USP38 VAMP3 VAMP5 VAMP7 VAMP8 VAPA VASP VCL VCP VDAC1 VDAC2 VDAC3 VNN1 VPS28 VSIR VTN VWF WBP2 WDR1 WDR44 WDR54 XPNPEP1 YWHAB YWHAE YWHAG YWHAH YWHAQ YWHAZ ZMPSTE24 ZYX

Column: Table6.xlsx-G1_vs_G3-Unnamed_4; Table6.xlsx-G1_vs_G2-Unnamed_4; Table6.xlsx-G2_vs_G3-Unnamed_5; Table6.xlsx-G1_T0_vs_FuP-Unnamed_4; Table6.xlsx-G2_T0_vs_fup-Unnamed_5; and 1 more
Genes (71): ACTBL2 ACTG1 ACTG2 ACTN4 ARF3 ARF5 ATP1A2 ATP2A3 BTN3A2 CALM2 CAPZA2 CYFIP2 DYNLL2 EHD3 EIF5A2 ENO2 EPHB2 ERLIN2 FLNB FLNC GDI2 GNAI2 GNB2 H2AC11 HBD HLA-B HLA-C HPCAL1 HSP90AB1 HSP90B1 HSPA1B HSPA8 LOC102724023 LOC102724197 MYH14 MYH9 MYL12B MYL3 NOMO2 NRAS ORMDL2 PF4V1 PGAM4 PGRMC2 PPP2CB PRDX2 PRDX4 PRKCB RAB13 RAB1B RAB27B RAB38 RAB5B RAB6B SAA2 SLC25A6 SRC TLN2 TPM2 TPM3 TPM4 TUBA1B TUBA4B TUBA8 TUBB1 TUBB3 TUBB4B TUBB8 UBA52 YWHAB YWHAG

Column: Table6.xlsx-G1_vs_G3-Unnamed_5; Table6.xlsx-G1_vs_G2-Unnamed_5; Table6.xlsx-G2_vs_G3-Unnamed_6; Table6.xlsx-G1_T0_vs_FuP-Unnamed_5; Table6.xlsx-G2_T0_vs_fup-Unnamed_6; and 1 more
Genes (27): ACTG2 BTN3A3 CALM3 EIF5AL1 FLNC GNAI3 GNB4 H2AC12 HLA-C HLA-E MYH9 NOMO3 ORMDL3 POTEF RAB15 RAB35 RAB5C TPM3 TPM4 TUBA1C TUBA8 TUBB3 TUBB4B TUBB6 UBB YWHAE YWHAH

Column: Table6.xlsx-G1_vs_G3-Unnamed_6; Table6.xlsx-G1_vs_G2-Unnamed_6; Table6.xlsx-G2_vs_G3-Unnamed_7; Table6.xlsx-G1_T0_vs_FuP-Unnamed_6; Table6.xlsx-G2_T0_vs_fup-Unnamed_7; and 1 more
Genes (10): H2AC14 HLA-G RAB1A TPM4 TUBB4B TUBB6 TUBB8 UBC YWHAG YWHAQ

Column: Table7.xlsx-2021ME006_ProteinGroups_filtere-Unnamed_1
Genes (1663): A1BG AAK1 AARS1 ABCB6 ABCC1 ABCC4 ABHD16A ABI1 ABLIM1 ABLIM3 ACAD9 ACADM ACADSB ACADVL ACIN1 ACLY ACO2 ACOT7 ACOT9 ACOX1 ACP1 ACSL3 ACSL5 ACSS1 ACTA1 ACTBL2 ACTG2 ACTN1 ACTR2 ACTR3 ADAM10 ADAMTS15 ADARB1 ADD1 ADD2 ADH5 ADIPOQ ADSS2 AFG3L2 AFM AGFG1 AGPAT1 AGPAT3 AGT AHCY AHNAK AHSG AIFM1 AIMP1 AK2 AKAP19 AKR1B1 ALCAM ALDH16A1 ALDOA ALG5 ALKAL1 ALKBH5 ALOX12 ALYREF AMBP AMOT AMPD2 ANGPTL1 ANK1 ANK2 ANKRD17 ANKRD30B ANLN ANO10 ANO6 ANP32A ANP32E ANPEP ANXA1 ANXA11 ANXA2 ANXA3 ANXA4 ANXA5 ANXA6 ANXA7 AP3B1 APCS APEX1 API5 APMAP APOA4 APOC1 APOC2 APOC3 APOD APOE APOF APOH APOL1 APP APRT AQP1 ARCN1 ARF4 ARF5 ARF6 ARHGAP17 ARHGAP45 ARHGDIA ARHGDIB ARL6IP5 ARL8B ARPC1B ARPC2 ARPC3 ARPC4 ARPC5 ARPP19 ARRDC1 ARSD ATAD3B ATIC ATL1 ATL3 ATP11B ATP13A1 ATP1A1 ATP1B3 ATP2A1 ATP2A2 ATP2A3 ATP2B4 ATP5F1A ATP5F1B ATP5F1C ATP5F1D ATP5ME ATP5MK ATP5PB ATP5PD ATP5PF ATP6V0A1 ATP6V0A2 ATP6V0D1 ATP6V1A ATP6V1F ATP8A1 ATXN2 ATXN2L AZGP1 B2M B3GAT3 BAD BAG3 BAIAP2 BAIAP3 BANF1 BASP1 BAZ1B BCAM BCAP29 BCAP31 BCKDK BCL2L1 BCL9 BCLAF1 BET1 BIN2 BKGD BLMH BOP1 BPNT2 BRD4 BSG BST1 BUB3 C11orf96 C18orf63 C2CD2L C4BPA C5AR1 CA1 CA2 CA4 CALD1 CALHM5 CALML5 CALR CAND1 CANX CAP1 CAPN1 CAPNS1 CAPRIN1 CAPZA1 CAPZA2 CAPZB CASP14 CASP6 CASS4 CAT CAVIN2 CBR1 CBR3 CCDC12 CCDC124 CCDC174 CCDC50 CCDC6 CCDC9 CCDC90B CCL5 CCR4 CCT2 CCT3 CCT4 CCT5 CCT6A CCT6B CCT7 CCT8 CD109 CD14 CD151 CD1D CD226 CD244 CD276 CD34 CD36 CD40LG CD44 CD46 CD47 CD53 CD59 CD5L CD63 CD81 CD82 CD84 CD9 CD99 CD99L2 CDC37 CDC42 CDC73 CDCA3 CDH1 CDIPT CDK2AP1 CDS2 CDSN CEACAM7 CELSR2 CENPF CEP170 CEP41 CFL1 CFP CGGBP1 CHAMP1 CHCHD3 CHMP1A CHMP2A CHMP4A CHMP4B CHST14 CHTOP CIB1 CILP2 CIRBP CKAP2 CKB CLIC1 CLIC4 CLMN CLTA CLTB CLTC CLTCL1 CLU CMIP CMTM5 CNDP2 CNN2 CNOT12 CNP CNST COA3 COIL COL18A1 COMT COPA COPB1 COPB2 COPE COPS4 CORO1A CORO1C COTL1 COX4I1 COX5A COX5B COX6C COX7A2 COX7A2L COX7B COX8A COXFA4 CPD CPN1 CPN2 CPNE1 CPNE3 CPNE8 CPSF6 CPSF7 CPT1A CPVL CRIP2 CRISPLD1 CRP CRTC1 CRTC2 CRTC3 CS CSE1L CSK CSPG5 CSRP2 CST3 CST6 CSTA CSTF2 CTDSP1 CTNND1 CTSA CTSD CTSV CTSW CXADR CXCL12 CYB5B CYB5R1 CYB5R3 CYBA CYC1 CYCS CYFIP1 CYP20A1 CYSTM1 DAAM1 DARS1 DAZAP1 DBH DBN1 DBNL DBR1 DCAF7 DCD DCLRE1A DCN DCTN1 DDOST DDRGK1 DDX1 DDX17 DDX23 DDX42 DDX5 DECR1 DEF6 DHCR7 DHRS7 DHX38 DHX9 DIABLO DIAPH1 DIDO1 DIP2B DIPK2A DLAT DLD DLST DMBT1 DMTN DNAJA1 DNAJA2 DNAJB1 DNAJB11 DNAJB6 DNAJC7 DNAJC8 DNM1L DOK3 DPM1 DPP7 DPYSL2 DPYSL4 DRG1 DSC1 DSC3 DSG1 DSG2 DSP DSTN DTYMK DUSP3 DYNC1H1 DYNC1LI1 ECE1 ECH1 ECHS1 ECM1 EDIL3 EEF1A1 EEF1A2 EEF1B2 EEF1D EEF1G EEF2 EFHD2 EFNB1 EFR3A EGF EHD1 EHD3 EIF2S1 EIF2S2 EIF3A EIF3B EIF3E EIF3G EIF3I EIF3J EIF4A1 EIF4A3 EIF4B EIF4G1 EIF4G3 EIF4H EIF5 ELAVL1 ELMOD2 ELOB ELOC ELOVL7 EMC1 EMC7 EMC8 EMD EMILIN1 EMILIN2 EML2 EMP3 ENAH ENDOD1 ENG ENO1 ENO2 ENO3 ENPP4 ENY2 EPB41 EPB41L3 EPB42 EPDR1 EPRS1 EPS15 ERAP1 ERC1 ERC2 ERG28 ERGIC1 ERLEC1 ERLIN1 ERLIN2 ERMP1 ERP29 ERP44 ESAM ESD ESYT1 ESYT2 ETF1 ETFA ETFB EVI2B EWSR1 EXOSC10 EXOSC6 EXTL2 EZR F10 F11 F11R F13A1 F5 FABP4 FABP5 FAM162A FAM234A FAM3C FANCG FASN FAU FBL FBLN1 FBN1 FBN2 FCGBP FCN1 FCN2 FCN3 FERMT3 FGA FGB FGG FGL1 FGL2 FGR FH FHL1 FHOD1 FIP1L1 FIS1 FKBP2 FKBP3 FKBP4 FLG2 FLNA FLOT1 FLOT2 FLVCR1 FMR1 FN1 FNDC1 FOXC1 FPR1 FRK FUBP1 FUBP3 FUS FUT8 G3BP1 G3BP2 G6PD GAL GALNT1 GANAB GAPDH GAR1 GARS1 GATAD2A GBP4 GC GDF15 GDI1 GDI2 GEN1 GGCT GGH GIGYF2 GLB1 GLIPR2 GLRX5 GLUD1 GM2A GMFG GNA13 GNAI2 GNAI3 GNAQ GNAS GNAZ GNB1 GNB2 GNB4 GNG11 GNG12 GNG2 GNG5 GNG7 GNG8 GNPTAB GOLGA7 GOT2 GP1BA GP1BB GP2 GP5 GP6 GP9 GPATCH4 GPD2 GPI GPKOW GPLD1 GPM6A GPRC5C GPX1 GPX4 GRB2 GRHPR GRN GSN GSPT1 GSR GSTK1 GSTM3 GSTO1 GSTP1 GTF2F1 H1-0 HACD3 HACD4 HADH HADHA HADHB HAGH HAL HAPLN3 HBA1 HBB HBD HCFC1 HEBP2 HEG1 HGFAC HINT1 HINT2 HINT3 HK1 HLA-A HLA-B HLA-C HLA-DPA1 HLA-DRA HLA-DRB1 HLA-E HLA-G HM13 HMGB1 HMGB2 HMGB3 HMGCL HMGN2 HNRNPA0 HNRNPA1 HNRNPA2B1 HNRNPA3 HNRNPAB HNRNPC HNRNPD HNRNPDL HNRNPH1 HNRNPH3 HNRNPK HNRNPL HNRNPM HNRNPR HNRNPU HNRNPUL1 HOXB9 HPR HPRT1 HPSE HPX HRG HRNR HSD17B10 HSD17B11 HSD17B12 HSD17B4 HSDL1 HSP90AA1 HSP90AB1 HSP90B1 HSPA4 HSPA5 HSPA8 HSPA9 HSPB1 HSPD1 HSPE1 HSPH1 HTRA1 HYOU1 ICAM2 IDE IDH2 IDH3A IFITM3 IGF2BP1 IGF2BP2 IGF2BP3 IGFBP2 IGFBP3 IGFBP5 IK IKBIP IL17RA ILF2 ILF3 ILK IMMT INPP5A INTS10 IPO5 IQGAP2 IRF2BP2 IRS4 IST1 ITGA2 ITGA2B ITGA5 ITGA6 ITGAL ITGAM ITGAV ITGB1 ITGB2 ITGB3 ITGB6 ITIH1 ITIH2 ITIH3 ITIH4 ITPA ITPR1 ITPR2 IVD IVL JAGN1 JAM3 JPT2 JUN JUP KCTD12 KHDRBS1 KHSRP KIAA0319L KIAA0513 KIAA1191 KIAA1586 KIF2A KIF5B KLC1 KLK5 KLKB1 KNG1 KNOP1 KPNB1 KRIT1 KRTDAP LACTB LAMC1 LAMP2 LAMTOR1 LAMTOR3 LAMTOR5 LANCL1 LARP1 LARP4 LARP4B LASP1 LAT LBP LCLAT1 LDHA LDHB LEMD2 LENG1 LGALS3BP LGALS7 LHFPL2 LIMA1 LIMD2 LIN28B LMAN1 LMAN2 LMCD1 LNPEP LNPK LOX LOXL1 LOXL2 LPA LPCAT1 LPCAT3 LRBA LRG1 LRIG1 LRPPRC LRRC47 LRRC59 LRRC8A LRRC8D LSM12 LSM14A LSM14B LSM2 LSM4 LSM6 LSR LSS LST1 LTB4R LTBP1 LTBP2 LTBP4 LTF LUC7L LUC7L2 LY6G6F LYAR LYN LYZ M6PR MAML1 MAN1A1 MAN2B1 MANF MAOA MAOB MAP4 MAP7 MAP7D3 MAPK1 MAPRE1 MAPRE2 MARCKS MARCKSL1 MASP1 MASP2 MAT2B MATR3 MBD3 MBL2 MCEMP1 MCTS1 MCU MDH2 MDN1 ME2 MEAF6 METRNL METTL14 METTL3 MFAP1 MFGE8 MFSD1 MGAM MGP MIF MINDY1 MITD1 MKI67 MKRN2 MLEC MMP9 MMRN1 MOB2 MORF4L2 MPDU1 MPO MPP1 MPST MPZL1 MRPL49 MRPL55 MSN MT-CO2 MT-ND4 MTHFD1 MTPN MVB12A MVB12B MVD MVP MYCBP MYH9 MYL6 MYL9 NAA50 NACA NACA2 NANS NAP1L1 NAP1L4 NAPA NAPG NBN NCAM1 NCBP3 NCKAP1 NCLN NCOA5 NCSTN NDRG1 NDUFA10 NDUFB1 NDUFB10 NDUFB11 NDUFB3 NDUFB4 NDUFB9 NDUFC2 NDUFS1 NDUFS3 NDUFS5 NDUFS6 NDUFS7 NDUFV1 NDUFV2 NEFM NEK1 NELFA NELFE NFU1 NFYA NHERF1 NHERF2 NHP2 NID1 NID2 NIPSNAP3A NKAP NKRF NLRX1 NNT NOC3L NOLC1 NONO NOP14 NOP16 NOSIP NPEPPS NPM1 NPTN NRAS NSRP1 NUCLEOLIN NUFIP2 NUMB NUMBL NUP153 NUP214 NUP98 OAS2 OCIAD1 OGDH OIT3 OLA1 OPA1 OR52D1 ORM2 OSBPL9 OSTC OSTF1 OSTN OTUD4 P2RX1 P4HB PA2G4 PABPC1 PABPC1L PABPC4 PABPN1 PACC1 PACSIN2 PAFAH1B1 PAICS PAIP1 PAK4 PALLD PAM PANX1 PARK7 PARP1 PARVB PCMT1 PCNP PCSK1N PDAP1 PDCD6 PDCD6IP PDE5A PDHA1 PDHB PDIA3 PDIA4 PDIA5 PDIA6 PDLIM1 PDLIM5 PDLIM7 PDZK1IP1 PEBP1 PECAM1 PEF1 PFDN4 PFKL PFKP PFN1 PGAM5 PGK1 PGRMC1 PGRMC2 PHACTR4 PHB1 PHB2 PHF5A PHGDH PIGR PIN1 PIP PIP4K2A PIP4K2B PITPNB PKHD1L1 PKM PLAT PLCG2 PLEK PLEKHB2 PLEKHF2 PLEKHG1 PLRG1 PLSCR1 PLXDC2 PLXNB2 PM20D1 PMM2 PNN PNP PNPLA8 POLDIP3 PON1 PON2 PON3 POP1 POTEJ PPA1 PPAT PPBP PPHLN1 PPIA PPIB PPID PPIF PPIH PPIL1 PPM1F PPP1CA PPP1R13L PPP1R9B PPP3R1 PQBP1 PRCC PRDX1 PRDX2 PRDX3 PRDX4 PRDX5 PRDX6 PREB PRG4 PRKAR1A PRKCB PRKCSH PRKRIP1 PRMT1 PRMT3 PRNP PROS1 PROSER2 PRPF3 PRPF31 PRPF40A PRPF6 PRPSAP2 PRRC2A PRRC2B PRRC2C PRSS3 PSMA1 PSMA3 PSMA4 PSMA5 PSMA6 PSMA7 PSMB1 PSMB2 PSMB3 PSMB7 PSMB8 PSMB9 PSMC2 PSMC3 PSMD2 PSMD3 PSMD8 PSMD9 PSME1 PSPC1 PSTPIP2 PTBP1 PTGES3 PTGFRN PTGS1 PTPRC PTPRJ PTRH2 PVR PXDN PYGB PYM1 PZP QKI R3HDM1 RAB10 RAB11B RAB13 RAB14 RAB17 RAB18 RAB1A RAB1B RAB27A RAB27B RAB28 RAB2A RAB32 RAB35 RAB37 RAB5B RAB5C RAB6B RAB7A RAB8A RAB8B RAB9A RAC2 RACK1 RAE1 RAI1 RAMAC RAN RANBP1 RAP1B RAP1GAP2 RAP2A RAP2B RAP2C RASA3 RASGRP2 RAVER1 RBBP4 RBM10 RBM14 RBM22 RBM26 RBM27 RBM3 RBM33 RBMX RBMXL1 RBP3 RCC1 RCC2 RDH11 REEP5 RELN RETREG3 RGS10 RGS19 RHAG RHEB RHOF RIMS1 RNASET2 RNF114 RNF214 RNH1 RNPS1 ROCK2 RP2 RPL11 RPL12 RPL13 RPL15 RPL17 RPL18 RPL19 RPL23 RPL23A RPL27 RPL28 RPL29 RPL3 RPL31 RPL34 RPL38 RPL4 RPL5 RPL6 RPL7 RPL7A RPL8 RPL9 RPLP0 RPLP1 RPLP2 RPN1 RPN2 RPRD2 RPS11 RPS13 RPS14 RPS16 RPS17 RPS18 RPS19 RPS2 RPS20 RPS21 RPS25 RPS26 RPS27 RPS3 RPS3A RPS5 RPS7 RPS8 RPSA RRAD RRAS RRAS2 RRP1B RRP36 RRP9 RSL1D1 RSL24D1 RSRC2 RSU1 RTCB RTN1 RTN2 RTN3 RTN4 RTRAF RUVBL1 RUVBL2 S100A11 S100A12 S100A6 S100A7 S100A8 S100A9 SAA1 SAA2 SAA4 SACM1L SAFB SAFB2 SAMM50 SAR1A SARNP SART1 SART3 SBSN SCAF11 SCAF4 SCAF8 SCAMP2 SCAMP3 SCARB1 SCARB2 SCCPDH SCPEP1 SCYL2 SDC2 SDC4 SDCBP SDHA SDHB SEC11A SEC16A SEC22B SEC61G SELENOH SELENOP SELL SELP SEPTIN11 SEPTIN2 SEPTIN6 SEPTIN7 SEPTIN9 SERBP1 SERINC1 SERINC5 SERPINA3 SERPINB1 SERPINB3 SERPINB4 SERPINB9 SERPINC1 SERPIND1 SERPINF2 SERPING1 SERPINH1 SF1 SF3A1 SF3A2 SF3B1 SF3B2 SF3B3 SF3B4 SFN SFPQ SFXN1 SFXN3 SH3BGRL3 SH3PXD2B SHISA2 SHROOM3 SIAE SIDT1 SIGLEC1 SIRPB1 SKAP2 SKIC3 SKP1 SLC16A1 SLC16A3 SLC17A5 SLC18A2 SLC1A4 SLC1A5 SLC25A12 SLC25A13 SLC25A20 SLC25A24 SLC25A3 SLC25A5 SLC25A6 SLC27A3 SLC27A4 SLC29A1 SLC2A1 SLC35A4 SLC37A1 SLC39A10 SLC3A2 SLC44A1 SLC44A2 SLC4A1 SLC6A4 SLC6A6 SLC7A1 SLC7A5 SLC9A9 SLITRK5 SLMAP SLTM SMC4 SMNDC1 SMOC1 SMPDL3B SNAP23 SNAP29 SND1 SNN SNRNP70 SNRPA SNRPA1 SNRPB2 SNRPC SNRPD3 SNRPE SNRPF SNU13 SNW1 SOD1 SOD2 SORT1 SPARC SPCS2 SPIN1 SPN SPNS1 SPOCK3 SPON1 SPP2 SPRR3 SPTA1 SPTAN1 SPTB SPTBN1 SPTLC1 SPTLC2 SQOR SRC SRI SRM SRP14 SRP19 SRP54 SRPRA SRPRB SRRM2 SRRT SRSF1 SRSF3 SRSF5 SRSF6 SRSF7 SRSF9 SSB SSBP1 SSC5D SSR3 SSR4 ST3GAL6 ST8SIA4 STARD3NL STAT1 STAT3 STEAP3 STIM1 STING1 STIP1 STK24 STMN1 STOM STOML2 STOML3 STRAP STT3A STUB1 STX11 STX12 STX3 STX4 STX7 STX8 STXBP2 STXBP3 SUB1 SUCLA2 SUGP1 SUPT16H SUSD1 SVIP SYNCRIP SYNGR2 SYNJ2BP SYPL1 SYTL4 SZRD1 TAF15 TAGLN2 TALDO1 TAOK1 TAOK3 TAP1 TAP2 TARDBP TBCB TBCE TBXAS1 TCEA1 TCF20 TCP1 TES TESC TFG TFIP11 TFRC TGFB1 TGFB1I1 TGM3 TGOLN2 THBS1 THRAP3 TIAL1 TIGAR TIMP3 TKT TLN1 TM9SF2 TM9SF3 TMA7 TMBIM1 TMED10 TMED2 TMED3 TMED4 TMED5 TMED7 TMED9 TMEM109 TMEM123 TMEM167A TMEM245 TMEM40 TMEM43 TMEM63A TMOD1 TMOD2 TMOD3 TMPO TMPPE TMT1A TMX1 TMX3 TNC TNFRSF18 TNIK TOLLIP TOM1L1 TOMM34 TOMM40 TOPBP1 TOR1AIP1 TOR4A TPCN1 TPI1 TPM1 TPM2 TPM3 TPM4 TPPP TPST2 TPX2 TRA2B TRAPPC3 TREML2 TRIM58 TRIP6 TRIR TRMT112 TRPC6 TSG101 TSLIG2 TSLIG3A TSPAN15 TSPAN3 TSPAN32 TSPAN4 TSPAN6 TSPAN9 TST TTC9C TTN TTYH3 TUBA4A TUBA4B TUBA8 TUBB TUBB1 TUBB2B TUBB3 TUFM TUSC1 TXN TXNDC5 TYMP TYROBP U2AF2 U2SURP UBA1 UBA7 UBAP2 UBAP2L UBE2J1 UBE2M UBE2O UBIAD1 UBXN1 UCHL1 UFD1 UGGT1 UGP2 UNC13D UPF1 UQCRB UQCRC1 UQCRC2 UQCRFS1 USP10 USP5 USP9X VAMP5 VAMP7 VAMP8 VAPA VASP VCAN VCL VCP VDAC1 VDAC2 VDAC3 VIM VMA21 VNN1 VNN2 VPS13A VPS13C VPS25 VPS37B VPS54 VSIR VTA1 VTN VWF WASHC4 WASL WBP11 WBP2 WDR1 WDR33 WIPF2 WIZ WNK1 WRAP73 XK XPNPEP1 XPO1 XRCC5 XRCC6 XRN2 XTBD1 YARS1 YBX1 YBX3 YLPM1 YRDC YTHDC2 YTHDF3 YWHAB YWHAE YWHAG YWHAH YWHAQ YWHAZ ZC3H14 ZC3H15 ZC3H18 ZC3H4 ZC3HAV1 ZFAND5 ZMAT2 ZMPSTE24 ZNF207 ZNF326 ZNF391 ZNF462 ZNF593 ZNF703 ZNF768 ZRANB2
